Paper: PMC12587262
Source: Rummagene, which extracts columns of genes from supplementary tables. Genes are given as human symbols even where the study used another organism, and not in the table's order.

Column: DOM-27-7561-s001.docx-1-Variable; DOM-27-7561-s001.docx-8-Variable
Genes (5): IL10 CRP IL6 IL1B TNF
